Paper: PMC4231098
Gene lists read by software from the paper's tables and supplementary files (Rummagene). Names were converted to human gene symbols, whatever the organism studied; row order is not kept.

Column: pone.0112755.s001.docx-0-CFA4
Caption: Chihuahua dogs did not reveal any regions of genome wide significance (Figure S1 in **file S1**)  Supplementary Table and Figures. (DOCX)  Click here for additional data file
Genes (31): C6, C7, C9, CAPSL, CARD6, DAB2, FYB1, GDNF, IL7R, KRT18, LIFR, LMBRD2, NIPBL, NUP155, OSMR, POMP, PRKAA1, PTGER4, RICTOR, RPL10A, RPL21, RPL23A, RPL37, SKP2, SLC1A3, TAF1D, TTC33, UBA52, UGT3A1, UGT3A2, WDR70

Column: pone.0112755.s001.docx-0-CFA15
Caption: Chihuahua dogs did not reveal any regions of genome wide significance (Figure S1 in **file S1**)  Supplementary Table and Figures. (DOCX)  Click here for additional data file
Genes (13): ATP5MF, FBXW7, GATB, LRBA, NBPF11, NBPF8, RPL34, RPL39, RPS15A, RPS24, RPS3A, SCOC, SH3D19
